Gene lists read by software from the paper's tables and supplementary files (Rummagene). Names were converted to human gene symbols, whatever the organism studied; row order is not kept.

Genes (799): SASH1, ARHGAP18, TAOK1, HAPSTR1, FAM169A, CERT1, IFNGR1, CEP85L, ATL3, NEXN, SMC5, PHLDA1, GTF2H1, ZC3H13, IL1A, NT5C2, ARRDC3, IRAK2, CAPN7, PSMD12, RNASEL, KANSL1, PEAK1, CEP170, PPFIBP1, APOL6, VASN, RAB14, PDCD1LG2, PRICKLE2, THBS1, SMURF2, IL1RAP, KRR1, EDN1, FLVCR2, ELF1, AKAP11, TDG, ZNF347, RIN2, NAA30, ERBIN, FHDC1, USF3, MAP4K3, LSMEM1, TRMT13, SACS, POLK, CHIC1, ALG11, RIOK3, TLR3, PRKAB2, DYRK2, ROCK1, CCDC90B, HELZ, GNAQ, ANKRD1, ZFY, LATS2, GCC2, ANKRD17, TASOR2, CLPX, TRIM23, PPTC7, LIMA1, HIVEP1, ZNF81, ZNF180, AGO2, ZNF772, STYK1, ZNF652, ZHX1, POMK, SUCO, GNA13, RC3H2, RORA, RRM2B, HIVEP2, HMBOX1, TERF2IP, SPRED1, PRICKLE1, CRYBG3, THUMPD1, SNX18, ZBTB10, TBX3, METTL8, PHLDA3, SLX4IP, LIPH, ZNF791, KCNE5, DMTF1, PPIG, SGK1, FAF2, PRKAA2, ADGRL2, AEN, ZBTB43, ZDBF2, FGD6, ASCC3, DICER1, SESN1, ZNF629, MATR3, ZNF451, SLC38A2, PALMD, NOL8, USP38, PDE4D, EPHA4, RNF217, PPP4R2, SEMA6D, RAB27B, ZNF614, TAB2, KMT2E, CCBE1, MITF, DNTTIP2, FBXW7, CDK6, MOB1B, RCAN3, FLNC, TNRC6B, PAWR, CD2AP, SAV1, KIF3A, PHACTR2, FGF2, KMT2A, N4BP2, KLF12, RNF146, PEX12, SCAF8, MYSM1, RBBP6, CACNA2D1, RO60, TBCEL, KLHL9, STXBP5, RNF6, ZMAT3, SLC38A4, ING3, TRIM22, TIGAR, RIT1, NIPA1, MAST4, MXD1, WBP4, OLR1, GLIS3, OTUD7B, ABL2, CWC27, AFG2B, HHEX, RAB8B, ZNF655, SECISBP2L, S1PR1, SLC25A51, RND3, ZSCAN20, SLC60A2, NFE2L2, SF3B1, INO80D, UBE2H, CDKN1A, PKN2, RNF150, RNF14, ZNF284, PGBD3, CPEB4, USP15, ABCE1, TMC7, SDE2, ZNF845, ITSN2, GPRC5B, SFT2D2, ATP13A3, NRIP1, RBM43, POFUT3, AVIL, BORCS7, SAMD5, RBAK, GMFB, MAP4K5, ZNF189, PLK2, FN1, TLCD5, LRP6, CCN1, KMT5B, NAB1, FAT4, BTBD7, RICTOR, ZBTB6, JAG1, RAB33B, PDE10A, SLC4A5, DDX52, ZNF175, AHNAK, ZFP36L1, MFAP1, PANK3, ANKEF1, DCUN1D1, ZBTB20, ZNF624, ETAA1, MFAP3, ANKRD12, EPHA2, MED13, CCNG1, ZNF701, ZNF586, FAM135A, PCDH18, TRIM56, GDNF, RSPRY1, ARID4B, ADAM17, EEA1, DNAJC16, CFAP251, TMLHE, USP47, CEP295, CILK1, FGFR1OP2, PPP1R3C, SLK, WHAMM, SPEN, TRIP11, BCL9L, MOSPD2, SRGAP1, TNFAIP2, ZNF136, BNC1, MFSD8, ABCA1, RANBP6, CCN2, ZFHX3, PRDM1, BMPR1A, SULT4A1, ZNF623, TGFA, ATP8B1, RUFY2, ZNF34, LCLAT1, PUS7L, LYST, ZNF117, SCAF11, CDK13, CCND2, SAMD8, PAPPA, RAB30, LBH, UTP25, NEDD4, FAT1, ASH1L, ZNF816, REL, FILIP1L, ZNF778, TOPORS, FNDC3A, HRH1, ZSCAN30, RIC1, RHOJ, RUNX1T1, ZEB1, SRFBP1, IVNS1ABP, NDUFC2, AJUBA, MPHOSPH10, TRUB1, ZBTB41, NECTIN4, ZNF615, RBM27, FRMD3, EDA2R, C18orf21, IFNAR1, SKIL, SPTY2D1, TSC22D1, ARHGAP5, ZNF224, RYBP, RFFL, EEF1AKMT3, LIG4, DAGLA, MSL2, UBE2W, PLPPR4, FER, IREB2, ARID5B, SLC22A15, NSD1, RANBP2, ZNF33A, SOCS6, IL6R, USP46, TTBK2, NAP1L2, ZC3H12C, TGFBRAP1, CGRRF1, RLF, RNF144B, CCNT1, FOXN2, TDRP, GDF15, NABP1, CMBL, TNRC6A, TIMP3, ELL2, TNPO1, DDI2, SNRNP48, ZSCAN25, B4GALT6, PHF3, CD274, CNST, NAA15, TRMT1L, MIGA1, GNAI1, USP53, GXYLT1, LRIG2, F3, TMEM156, BBS5, SPRY4, CRAMP1, HTR7, LIFR, RIOK2, ESM1, ZNF37A, CBLL1, MBTPS2, EDEM3, ABCA13, SLC25A36, RNF2, CTTNBP2NL, BBX, MAP1A, SLC12A8, FMN2, ANKRD46, ZKSCAN1, PYGO1, CDKL5, ZNF107, NR3C1, DCUN1D3, JMJD1C, STRN3, ZNF223, LRRTM2, SAMD9L, BACH1, CALHM5, IKZF5, TNFRSF10D, LEPR, DCTN4, TMPPE, TRPS1, HNRNPC, BHLHE41, HNRNPDL, HIPK3, PDZD8, PALS1, ASF1A, GFOD1, COBLL1, KMT2C, XAF1, ATF3, TSPAN31, MBD5, LRRC8C, CREB5, DOP1A, ADNP, ZNF462, LCOR, RAD54L2, GREM1, IFIT2, FRMD6, POP1, HUS1, GTPBP10, MB21D2, ZNF8, FRS2, ARL5B, DUSP3, ALPK2, IPO7, ARIH1, ZBTB11, HSPA14, RIPK2, RRAGB, STX3, RBM14, SLC30A1, WDFY3, CYFIP2, BNC2, LETM2, TUFT1, TP53INP1, RUNX1, IL7R, VGLL4, ZNF267, MORC3, GPRC5A, ERN1, ZNF426, PAG1, EIF2AK2, AOX1, LARP4, ZNF227, AGGF1, SPRED2, BRD4, DKK1, RALGPS2, ZEB2, PLAG1, STK38L, TGFBR2, ZBTB38, KRAS, FEM1B, ATOSA, RBMS2, OSGIN2, PCGF5, IGF2BP3, CHML, PPP2R2A, AMIGO2, ZBTB37, DNAJB14, CBL, SH3TC2, KPNA4, ZNF160, RNF152, PPP4R3B, SH3BGRL, SERPINC1, PRKACB, MAP3K2, PDE4B, FEM1C, SETD7, CAVIN2, ERRFI1, DUSP10, TBC1D9, CHD9, DUSP1, MAP3K1, SAMD9, AKAP9, ZFAND5, MOB1A, PIK3R1, RNF182, MBNL2, USP9Y, BMP2K, ZFP1, FAS, SLIT2, ZNF804A, FAM133B, RIF1, BAZ2B, DENND5B, NR1D2, GAN, GRAMD2B, HYCC2, TYW5, DSTYK, ZNF654, NRG1, BRWD1, ERCC6, CARD6, MBIP, KDSR, FCHSD2, IPMK, ZNF557, ATRX, COL12A1, PTCD2, TVP23B, ZNF699, B3GALT5, HOXC13, ZSCAN26, CREBRF, TENT4B, ZNF808, DIS3, DBT, ESCO1, HARS2, ZNF75A, KIAA1586, PAXBP1, APC, PALM2AKAP2, CPA4, FBXL17, SOCS4, TMEM33, CLEC2B, LNPEP, TENT5A, DLC1, CLK4, MLH3, FHIP1A, AGO3, MYO9A, PTP4A1, NBEAL1, MIER1, MED13L, ZNF484, TASOR, PAPOLG, NAV3, NFKBIZ, UBLCP1, ETS1, IL6ST, C1GALT1, ZC3HAV1, MIER3, SEMA7A, ZNF749, DDX47, GIGYF2, TGDS, ZNF518A, UBXN7, SMARCAD1, KLF5, SSH2, HDAC9, PEAR1, LVRN, ZC3H12D, CCDC186, ANGPT2, NFAT5, UTP15, GULP1, UBR3, AFF4, RBM26, DKK2, HSPA4L, SYT1, TMEM167B, U2SURP, BAG5, CAMSAP2, CCNT2, ENAH, ALKBH8, CEBPZ, KBTBD8, ZNF264, RSF1, ZNF559, SLFN12, SLC9A7, TOGARAM1, TRPM7, ABITRAM, ZNF148, SERPINB7, RC3H1, RFX7, ZNF12, ZNF317, SEMA3A, ADAMTS6, FGD4, ZNF518B, COPS2, PPP1R3B, ARHGAP12, MED20, BNIP2, PALB2, TET2, TLR6, TMF1, ZZZ3, ATXN1L, ENTPD7, GLIPR1, ZC3H4, ARMCX4, MTX3, ZSWIM6, TOP1, SPATA18, UNC5C, CPEB2, NUAK1, VGLL3, PPP1R12A, NECTIN3, INHBA, THRB, NKTR, DR1, RPAP2, EIF5, BLOC1S2, SAT1, STARD13, SYDE2, IFIT3, YTHDF3, PCMTD1, PLCB1, F2RL2, PURB, VCPIP1, INTU, NCOA2, ZNF644, BTG2, ACKR3, TLK1, SERPINE1, MAP1B, ZNF280C, SH3RF1, SESN2, ERCC6L2, GOLPH3L, DUSP16, SH3D19, PSTPIP2, ANKRD50, ZNF197, NUFIP2, GBP3, FBXO11, SLC28A3, CWC22, GPRASP1, PTPN22, SRGN, DCBLD2, MAP3K5, STX1A, RAPGEF2, RB1CC1, RESF1, IMPG2, GOPC, ZNF146, ITGA2, TCF4, ZNF354B, MDM2, ZNF28, IFIT5, PRPF39, SOWAHC, ZNF616, LIN7C, SYT14, RASA2, EIF4A2, CASP8AP2, ZNF292, FGF1, ABLIM1, ZNF23, REST, ICE1, ESF1, ZNF721, BPTF, FHIP2A, PDGFRA, ZNF281, RARB, ZNF507, TTC14, ZFX, ZNF441, TNFRSF10B, TAF13, SLC12A2, WNT5A, ZNF610, RBBP5, TRIM38, PIK3CA, SEMA3C, RNF180, NAA50, SYT16, SLC5A3, ENPP4, LDAH, ZNF611, ZFHX4, MEF2C, SMNDC1, DENND1B, DRAM1, VEZT, SLC25A30, AHR, HIPK2, KLHL11, DUSP14, CMTM3, GREB1, MYO1E, TLR4, PIK3C2B, SOCS5, GADD45A
Column: MCB.00626-16_zmb999101512sd3.xlsx-shCDK19_5FU_vs_shCDK19_DMSO-Unnamed_7
Caption: Supplemental material

Paper: PMC5472832 (part 3 of 3)
